Paper: PMC12330192
Gene lists read by software from the paper's tables and supplementary files (Rummagene). Names were converted to human gene symbols, whatever the organism studied; row order is not kept.

Column: 12915_2025_Article_2350.nxml-Table_1-Gene_symbol
Genes (11): TNKS, VPS26C, TRIM56, MALRD1, PARP3, MFGE8, TRIM55, CBS, PTCHD3, RUFY2, RRP1B
